Paper: PMC11969237
Gene lists read by software from the paper's tables and supplementary files (Rummagene). Names were converted to human gene symbols, whatever the organism studied; row order is not kept.

Column: SC-016-D5SC00561B-s001.pdf-0-reference
Genes (13): RPS26, RPS16, RPS27, RPS24, RPS25, RPS15, RPS23, RPS19, RPS18, RPS13, RPS17, RPS20, RPS21
